Paper: PMC4143927
Source: Rummagene, which extracts columns of genes from supplementary tables. Genes are given as human symbols even where the study used another organism, and not in the table's order.

Column: ncomms5684-s2.xlsx-Analytes-Supplementary_Data_1
Caption: Supplementary Data 1Information on the biomarkers
Genes (66): ADM, AR, BTC, CA9, CASP3, CCL19, CCL2, CCL21, CCL24, CD40LG, CD69, CSF1, CSTB, CTSD, CXCL10, CXCL11, CXCL13, CXCL5, CXCL9, EGF, EGFR, EPO, EREG, FABP4, FAS, FOLR1, GDF15, HGF, IFNG, IL12B, IL17RB, IL1RN, IL2, IL4, IL6, IL6R, IL7, KITLG, KLK11, KLK6, MIA, MICA, MMP3, MPO, MYD88, PECAM1, PLAUR, PRL, PRSS8, REG4, SELE, TEK, TF, TGFA, TGFB1, THPO, TNF, TNFRSF11B, TNFRSF1A, TNFRSF1B, TNFRSF4, TNFSF13B, TNFSF14, TNFSF8, TRRAP, VEGFD

Column: ncomms5684-s2.xlsx-Analytes-Unnamed_2
Caption: Supplementary Data 1Information on the biomarkers
Genes (29): AR, CASP3, CD40LG, CSF1, EGF, EREG, FOLR1, GDF15, IFNG, IL12B, IL17RB, IL1RN, IL2, IL4, IL6, IL6R, IL7, KLK11, MICA, MMP3, MPO, PECAM1, PLAUR, PRL, REG4, TGFA, TGFB1, TRRAP, VEGFD

Column: ncomms5684-s2.xlsx-Analytes-Unnamed_6
Caption: Supplementary Data 1Information on the biomarkers
Genes (68): ADM, AR, BSG, BTC, CA9, CASP3, CCL19, CCL2, CCL21, CCL24, CD40LG, CD69, CSF1, CSTB, CTSD, CXCL10, CXCL11, CXCL13, CXCL5, CXCL9, EGF, EGFR, EPO, EREG, FABP4, FAS, FOLR1, GDF15, HGF, IFNG, IL17RB, IL1RN, IL2, IL2RA, IL4, IL6, IL6R, IL7, KITLG, KLK11, KLK6, MIA, MICA, MMP3, MPO, MYD88, PECAM1, PIGF, PLAUR, PRL, PRSS8, REG4, SELE, TEK, TF, TGFA, THPO, TNF, TNFRSF11B, TNFRSF1A, TNFRSF1B, TNFRSF4, TNFSF13B, TNFSF14, TNFSF8, TRRAP, VEGFD, WFDC2

Column: ncomms5684-s2.xlsx-Analytes-Unnamed_8
Caption: Supplementary Data 1Information on the biomarkers
Genes (88): ACP5, ADM, AREG, BSG, BTC, CA9, CASP3, CCL19, CCL2, CCL21, CCL24, CD40LG, CD69, CEACAM5, CSF1, CSF2, CSTB, CTSD, CXCL10, CXCL11, CXCL13, CXCL5, CXCL8, CXCL9, EGF, EGFR, EPCAM, EPO, ERBB2, ERBB3, EREG, ESR1, F3, FABP4, FAS, FASLG, FLT3LG, FOLR1, FST, GDF15, GH1, HBEGF, HGF, IFNG, IL17RB, IL1RN, IL2, IL2RA, IL4, IL6, IL6R, IL7, KDR, KITLG, KLK11, KLK3, KLK6, LGALS3, MET, MIA, MICA, MMP3, MPO, MUC16, MYD88, PDGFB, PECAM1, PGF, PLAUR, PRL, PRSS8, REG4, SELE, TEK, TGFA, TGFB1, THPO, TNF, TNFRSF11B, TNFRSF1A, TNFRSF1B, TNFRSF4, TNFSF13B, TNFSF14, TNFSF8, VEGFA, VEGFD, WFDC2

Column: ncomms5684-s2.xlsx-Analytes-Unnamed_9
Caption: Supplementary Data 1Information on the biomarkers
Genes (90): ACP5, ADM, AREG, BSG, BTC, CA9, CASP3, CCL19, CCL2, CCL21, CCL24, CD40LG, CD69, CEACAM5, CSF1, CSF2, CSTB, CTSD, CXCL10, CXCL11, CXCL13, CXCL5, CXCL8, CXCL9, EGF, EGFR, EPCAM, EPO, ERBB2, ERBB3, ERBB4, EREG, ESR1, F3, FABP4, FAS, FASLG, FLT3LG, FOLR1, FST, GDF15, GH1, HBEGF, HGF, IFNG, IL17RB, IL1RN, IL2, IL2RA, IL4, IL6, IL6R, IL7, KDR, KITLG, KLK11, KLK3, KLK6, LGALS3, MDK, MET, MIA, MICA, MMP3, MPO, MUC16, MYD88, PDGFB, PECAM1, PGF, PLAUR, PRL, PRSS8, REG4, SELE, TEK, TGFA, TGFB1, THPO, TNF, TNFRSF11B, TNFRSF1A, TNFRSF1B, TNFRSF4, TNFSF13B, TNFSF14, TNFSF8, VEGFA, VEGFD, WFDC2

Column: ncomms5684-s3.xlsx-Supplementary_Table_2-Supplementary_Data_2
Caption: Supplementary Data 2Information on which covariates that significantly influence the individual proteins
Genes (57): ADM, AR, CA9, CASP3, CCL19, CCL2, CCL21, CCL24, CD40LG, CD69, CSF1, CSTB, CTSD, CXCL10, CXCL11, CXCL13, CXCL5, CXCL9, EGF, EGFR, EPO, FABP4, FAS, FOLR1, GDF15, HGF, IL12B, IL17RB, IL1RN, IL6, IL6R, KITLG, KLK11, KLK6, MIA, MICA, MPO, PECAM1, PLAUR, PRL, PRSS8, SELE, TEK, TF, TGFA, TGFB1, THPO, TNFRSF11B, TNFRSF1A, TNFRSF1B, TNFRSF4, TNFSF13B, TNFSF14, TNFSF8, TRRAP, VEGFD, WFDC2

Column: ncomms5684-s3.xlsx-Sheet2-phe
Caption: Supplementary Data 2Information on which covariates that significantly influence the individual proteins
Genes (42): BSG, CA9, CCL2, CCL21, CCL24, CD69, CSF1, CXCL10, CXCL11, CXCL13, CXCL5, CXCL9, EGF, EGFR, EPO, FABP4, FAS, FOLR1, GDF15, HGF, IL17RB, IL1RN, IL2RA, IL6, IL6R, MIA, MICA, MPO, PECAM1, PLAUR, SELE, TEK, TGFA, TNFRSF1A, TNFRSF1B, TNFRSF4, TNFSF13B, TNFSF14, TNFSF8, TRRAP, VEGFD, WFDC2

Column: ncomms5684-s4.xlsx-Sheet2-Supplementary_Data_3; ncomms5684.nxml--Protein
Caption: Supplementary Data 3Detailed information on the hits from the GWAS
Genes (12): CCL19, CCL24, CD40LG, CXCL10, CXCL5, IL17RB, IL6R, KLK11, MIA, MICA, SELE, VEGFD

Column: ncomms5684.nxml--Unnamed_0
Caption: CXCL5 and Ep-CAM (epithelial cell adhesion molecule), had hits independent of the highest-ranking SNP (**Table 3**)  Location and annotation of top GWAS hitsIL6RACXCL10CCL24MIC-ACD40LGCXCL5JMJD1CKLK11EPCAMSLC10A2CHDHIL17RBIL12BASB11FIGFABOSNRPAMIAHLA-DQB1
Genes (14): CCL19, CCL24, CD40LG, CXCL10, CXCL5, IL12B, IL17RB, IL6R, KLK11, MIA, MICA, MPO, SELE, VEGFD

Column: ncomms5684.nxml--Gene
Genes (19): ABO, ASB11, CCL24, CD40LG, CHDH, CXCL10, CXCL5, EPCAM, HLA-DQB1, IL12B, IL17RB, IL6R, JMJD1C, KLK11, MIA, MICA, SLC10A2, SNRPA, VEGFD
